Gene lists read by software from the paper's tables and supplementary files (Rummagene). Names were converted to human gene symbols, whatever the organism studied; row order is not kept.

Genes (55): CYP11A1 CYP11B1 CYP17A1 CYP19A1 CYP1A1 CYP1A2 CYP1B1 CYP20A1 CYP21A2 CYP24A1 CYP26A1 CYP26B1 CYP26C1 CYP27A1 CYP27B1 CYP27C1 CYP2A13 CYP2A6 CYP2A7 CYP2B6 CYP2C18 CYP2C19 CYP2C8 CYP2C9 CYP2D6 CYP2E1 CYP2F1 CYP2J2 CYP2R1 CYP2S1 CYP2U1 CYP2W1 CYP39A1 CYP3A4 CYP3A43 CYP3A5 CYP3A7 CYP3A7-CYP3A51P CYP46A1 CYP4A11 CYP4A22 CYP4B1 CYP4F11 CYP4F12 CYP4F2 CYP4F22 CYP4F3 CYP4F8 CYP4V2 CYP4X1 CYP4Z1 CYP51A1 CYP7A1 CYP7B1 CYP8B1
Column: 41598_2019_39215_MOESM5_ESM.xlsx-CYP-name; 41598_2019_39215_MOESM5_ESM.xlsx-CYP-name_1; 41598_2019_39215_MOESM5_ESM.xlsx-CYP-name_2
Caption: were able to measure the expression of 55 different CYP enzyme genes (Supplementary Table **S4**)  Supplementary Table S4

Genes (13): ABCB1 ABCB11 ABCC2 ABCC3 ABCC4 ABCG2 ABCG8 SLC10A1 SLC22A1 SLC47A1 SLCO1B1 SLCO1B3 SLCO2B1
Column: 41598_2019_39215_MOESM5_ESM.xlsx-transporters-name; 41598_2019_39215_MOESM5_ESM.xlsx-transporters-name_1
Caption: were able to measure the expression of 55 different CYP enzyme genes (Supplementary Table **S4**)  Supplementary Table S4

Genes (22): UGT1A1 UGT1A10 UGT1A3 UGT1A4 UGT1A5 UGT1A6 UGT1A7 UGT1A8 UGT1A9 UGT2A1 UGT2A2 UGT2A3 UGT2B10 UGT2B11 UGT2B15 UGT2B17 UGT2B28 UGT2B4 UGT2B7 UGT3A1 UGT3A2 UGT8
Column: 41598_2019_39215_MOESM5_ESM.xlsx-UDP_transferases-name; 41598_2019_39215_MOESM5_ESM.xlsx-UDP_transferases-name_1
Caption: were able to measure the expression of 55 different CYP enzyme genes (Supplementary Table **S4**)  Supplementary Table S4

Genes (126): AHR ANKRD30A ARID5B ATF3 ATF5 BATF BATF2 BCL3 BCL6 BCL6B BHLHE40 BHLHE41 BMAL1 BMAL2 CEBPA CEBPB CREB3L3 EGR1 ELF1 ELF3 EPAS1 ERG ESR1 ETS2 FLI1 FOS FOSB FOSL2 FOXA1 FOXA2 FOXD2 FOXP2 GATA6 GCM1 GRHL1 HES5 HEY1 HHEX HLF HNF1B HNF4A HNF4G HOXD8 HSF4 IKZF3 IRF1 IRF8 JUN JUNB JUND KLF10 KLF11 KLF2 KLF4 KLF6 KLF9 L3MBTL4 LMX1A MAFA MAFB MAFF MAFK MEIS1 MITF MLXIPL MSX1 MXD1 MYC NFATC2 NFIA NFIC NFIL3 NFIX NFKB1 NFKB2 NKX3-1 NPAS2 NR1D1 NR1H4 NR1I2 NR1I3 NR2E1 NR2F2 NR3C1 NR4A2 ONECUT2 PAX8 PEG3 PGR PPARA PPARD PPARG PROX1 RARA RCAN1 RFX2 RORC RUNX1 RXRG SCML1 SIM1 SNAI2 SOX6 SOX7 ST18 STAT4 TBX15 TBX3 TFEB TFEC TLX1 TP63 TRIM25 TRIM29 TSHZ1 TSHZ2 VAV1 VDR VSX1 ZBTB16 ZEB1 ZHX1 ZIC1 ZIM2 ZNF436 ZNF483
Column: 41598_2019_39215_MOESM9_ESM.xlsx-PHH_vs_iPSC_upregulated_TF_re-Ensembl
Caption: 137 TFs statistically significantly up- and 174 down-regulated in PHHs vs. iPSCs (Supplementary Table **S8**)  Supplementary Table S8

Genes (137): AHR ANKRD30A ARID5B ATF3 ATF5 ATOH8 BATF BATF2 BCL3 BCL6 BCL6B BHLHE40 BHLHE41 BMAL1 BMAL2 CEBPA CEBPB CEBPD CREB3L3 EGR1 EHF ELF1 ELF3 EPAS1 ERG ESR1 ETS2 FLI1 FOS FOSB FOSL2 FOXA1 FOXA2 FOXD2 FOXF1 FOXP2 FOXQ1 GATA6 GCM1 GRHL1 HES5 HEY1 HHEX HLF HNF1B HNF4A HNF4G HOXB4 HOXD8 HSF4 IKZF3 IRF1 IRF8 JUN JUNB JUND KLF10 KLF11 KLF2 KLF4 KLF6 KLF9 L3MBTL4 LMX1A MAFA MAFB MAFF MAFK MEIS1 MESP1 MITF MLXIPL MSX1 MXD1 MYC NFATC2 NFIA NFIC NFIL3 NFIX NFKB1 NFKB2 NKX3-1 NPAS2 NR1D1 NR1H4 NR1I2 NR1I3 NR2E1 NR2F2 NR3C1 NR4A2 ONECUT2 PAX8 PEG3 PGR PPARA PPARD PPARG PROX1 RARA RCAN1 REL RFX2 RORC RUNX1 RXRA RXRG SCML1 SIM1 SNAI2 SOX6 SOX7 ST18 STAT4 TBX15 TBX3 TFEB TFEC TLX1 TP63 TRIM25 TRIM29 TSHZ1 TSHZ2 VAV1 VDR VSX1 ZBTB16 ZBTB20 ZEB1 ZHX1 ZIC1 ZIM2 ZNF436 ZNF483 ZXDA
Column: 41598_2019_39215_MOESM9_ESM.xlsx-PHH_vs_iPSC_upregulated_TF_re-name; 41598_2019_39215_MOESM9_ESM.xlsx-PHH_vs_iPSC_upregulated_TF_re-name_1; 41598_2019_39215_MOESM9_ESM.xlsx-PHH_vs_iPSC_upregulated_TF_re-name_2
Caption: 137 TFs statistically significantly up- and 174 down-regulated in PHHs vs. iPSCs (Supplementary Table **S8**)  Supplementary Table S8

Genes (156): AEBP1 ARID3B ARNT2 ARX ASCL2 BCL11A BCL11B BNC1 CREB3L1 DLX3 DLX4 DLX5 DMBX1 DMRTA2 E2F1 E2F2 E2F7 E2F8 EGR4 EOMES ETV1 ETV4 EVX1 FEZF1 FOXB2 FOXD3 FOXH1 FOXI2 FOXL1 FOXL2 FOXM1 FOXN3 GAS7 GATA3 GBX2 GLI2 GLI3 GLIS1 GRHL2 HESX1 HIF3A HMGA1 HMGA2 INSM1 IRX1 IRX2 ISL1 JARID2 KLF8 LEF1 LHX1 LZTS1 MACC1 MEIS3 MIXL1 MSX2 MTA3 MYBL2 MYCN MYEF2 MYF5 MYF6 MYOCD MYOG NDN NEUROG1 NFATC4 NHLH1 NHLH2 NKX2-2 NKX6-1 OVOL1 OVOL2 PATZ1 PAX7 PBX1 PBX4 PITX2 PLAG1 POU2F2 POU5F1 PRDM1 PRDM5 PRRX2 RARG RCOR2 RORB RUNX1T1 SALL2 SALL3 SALL4 SIX2 SIX4 SOHLH2 SOX11 SOX14 SOX2 SOX21 SP4 SPIB TAF4B TBX10 TBX22 TBXT TCF19 TCF3 TCF4 TCF7L1 TEAD2 TEAD4 TFAP2C TRERF1 TSHZ3 UHRF1 VENTX VGLL3 ZFP42 ZFP82 ZIC2 ZIC3 ZMYM3 ZNF135 ZNF138 ZNF154 ZNF215 ZNF239 ZNF28 ZNF286A ZNF300 ZNF320 ZNF391 ZNF415 ZNF43 ZNF454 ZNF468 ZNF501 ZNF544 ZNF577 ZNF578 ZNF589 ZNF607 ZNF611 ZNF649 ZNF660 ZNF677 ZNF681 ZNF701 ZNF816 ZNF83 ZNF85 ZNF860 ZNF880 ZNF93 ZSCAN1 ZSCAN10 ZSCAN23
Column: 41598_2019_39215_MOESM9_ESM.xlsx-PHH_vs_iPSC_downregulated_TF-Ensembl
Caption: 137 TFs statistically significantly up- and 174 down-regulated in PHHs vs. iPSCs (Supplementary Table **S8**)  Supplementary Table S8

Genes (173): AEBP1 ARID3A ARID3B ARNT2 ARX ASCL2 BCL11A BCL11B BMPR1A BNC1 CREB3L1 DLX3 DLX4 DLX5 DMBX1 DMRTA2 E2F1 E2F2 E2F7 E2F8 EGR4 EOMES ETV1 ETV4 EVX1 FEZF1 FOXB1 FOXB2 FOXD3 FOXH1 FOXI2 FOXI3 FOXL1 FOXL2 FOXM1 FOXN3 GAS7 GATA3 GBX2 GLI2 GLI3 GLIS1 GRHL2 HESX1 HIF3A HMGA1 HMGA2 INSM1 IRX1 IRX2 ISL1 JARID2 KLF8 LEF1 LHX1 LZTS1 MACC1 MEIS3 MIXL1 MSX2 MTA3 MYBL2 MYCN MYEF2 MYF5 MYF6 MYOCD MYOG NANOG NDN NEUROG1 NFATC4 NHLH1 NHLH2 NKX2-2 NKX6-1 OTX2 OVOL1 OVOL2 PATZ1 PAX7 PBX1 PBX4 PITX2 PLAG1 POU2F2 POU5F1 POU5F1B PRDM1 PRDM5 PRRX2 RARG RCOR2 RORB RUNX1T1 SALL2 SALL3 SALL4 SIX2 SIX4 SOHLH2 SOX1 SOX11 SOX14 SOX2 SOX21 SP4 SP8 SPIB TAF4B TBX10 TBX22 TBXT TCF15 TCF19 TCF3 TCF4 TCF7L1 TEAD2 TEAD4 TFAP2C TRERF1 TSHZ3 UHRF1 VENTX VGLL3 ZFP42 ZFP82 ZIC2 ZIC3 ZMYM3 ZNF135 ZNF138 ZNF154 ZNF157 ZNF215 ZNF239 ZNF28 ZNF286A ZNF300 ZNF320 ZNF391 ZNF415 ZNF43 ZNF454 ZNF468 ZNF496 ZNF501 ZNF544 ZNF577 ZNF578 ZNF589 ZNF607 ZNF611 ZNF649 ZNF660 ZNF677 ZNF681 ZNF701 ZNF726 ZNF728 ZNF813 ZNF816 ZNF83 ZNF85 ZNF860 ZNF880 ZNF883 ZNF90 ZNF93 ZSCAN1 ZSCAN10 ZSCAN23
Column: 41598_2019_39215_MOESM9_ESM.xlsx-PHH_vs_iPSC_downregulated_TF-name; 41598_2019_39215_MOESM9_ESM.xlsx-PHH_vs_iPSC_downregulated_TF-name_1; 41598_2019_39215_MOESM9_ESM.xlsx-PHH_vs_iPSC_downregulated_TF-name_2
Caption: 137 TFs statistically significantly up- and 174 down-regulated in PHHs vs. iPSCs (Supplementary Table **S8**)  Supplementary Table S8

Genes (48): ABCC2 AFP ALB APOA1 APOA2 APOB APOC1 APOH ASGR1 ASGR2 CEBPA CNMD COL1A1 COL2A1 CPS1 CXCR4 FABP1 FGA FGG FOXA1 FOXA2 GATA4 GATA6 HGD HHEX HNF1A HNF1B HNF4A HNF4G HRG IHH ITIH1 KRT18 KRT8 LDLR LIN28A LIN28B MIXL1 POU5F1 SALL4 SERPINA1 SOX17 SOX2 TBX3 TDO2 TEAD2 TTR UGT1A1
Column: 41598_2019_39215_MOESM4_ESM.xlsx-pluripotency_liver_spesific-Ensembl_ID
Caption: other published studies with similar differentiation protocols and total liver expression profiles (Supplementary Figs **S3**)  Supplementary Table S3

Genes (54): ABCC2 AFP ALB APOA1 APOA2 APOB APOC1 APOC2 APOH ASGR1 ASGR2 CEBPA CNMD COL1A1 COL2A1 CPS1 CXCR4 FABP1 FGA FGB FGG FOXA1 FOXA2 GATA4 GATA6 HGD HHEX HNF1A HNF1B HNF4A HNF4G HRG IDO1 IHH ITIH1 KRT18 KRT8 LDLR LIN28A LIN28B MIXL1 NANOG POU5F1 SALL4 SERPINA1 SHH SOX17 SOX2 TAT TBX3 TDO2 TEAD2 TTR UGT1A1
Column: 41598_2019_39215_MOESM4_ESM.xlsx-pluripotency_liver_spesific-Gene_symbol
Caption: other published studies with similar differentiation protocols and total liver expression profiles (Supplementary Figs **S3**)  Supplementary Table S3

Paper: PMC6401154
